Source: Rummagene, which extracts columns of genes from supplementary tables. Genes are given as human symbols even where the study used another organism, and not in the table's order.

Genes (16): CHMP4B, FXR2, YTHDF1, LSM14B, PRPF6, RBM39, CSTF1, DDX27, DIDO1, STAU1, CCAR2, ATP5F1A, EIF2S2, RPRD1B, NCOA5, NARS1
Column: fcell-11-1088057.pdf-1-Protein

Genes (10): DHX33, ALKBH5, YWHAE, NCBP3, MRM3, ELAC2, RTF1, SYNE1, GTF2E2, LRRC47
Column: fcell-11-1088057.pdf-2-Protein

Genes (1388): EML4, SCAMP2, RPL10A, PPIE, CHCHD1, NUDT21, MAGOH, ROR2, TBL2, CSE1L, DHX57, SLC25A5, NOP58, TMED10, TOP3B, TRIM25, U2AF2, NOP56, DDX23, THUMPD1, PPIL4, RBM4, HNRNPA3, C1orf52, CNN3, NOVA2, EIF2AK2, XIRP1, BUD13, RNH1, MEPCE, MAT1A, FASTKD3, RACK1, ELAPOR1, CCT6A, PEF1, GFM1, ACO1, ANXA11, KMT2C, RBBP6, MRPS14, SF1, RPS10, YTHDC1, RBM26, DDX46, ALG13, NTPCR, SUPT5H, RPRD1B, NUFIP2, MRM1, IFI16, LAMA2, FAM50A, RBM7, RBMS2, ZC3H8, CWC15, RBM15B, ESF1, ESRP2, APOBEC3F, HSP90AB1, RBM19, PRPF3, SYNCRIP, NOP53, EPRS1, S100A16, UTP20, XRCC5, UTP18, RRP7A, HOOK1, ARF1, GTF2F1, ZNF385A, TFB2M, ATP5F1C, CCAR2, SAP30BP, SYNE1, PPIA, S100A9, YLPM1, MRPL41, RPS26, MTO1, ELAVL2, PHF3, TMEM214, RBM38, KTN1, FASTKD5, TPT1, DCAF13, CHMP4B, MAP4, ALDH6A1, ZCCHC24, HNRNPDL, MANF, HNRNPUL1, PPP1CC, CMSS1, FIP1L1, LTA4H, SRPK1, RIF1, COPB1, TNS1, CRYAB, EIF2S2, PABPC1, ENO1, SRSF6, RPL23A, EFTUD2, LDHA, UBTF, DUSP14, NQO1, TRIM56, CCDC86, SNU13, DHX30, FAM32A, PARP12, UNK, CC2D1B, UBAP2L, IBA57, RPL18A, NDRG2, PRMT1, OGN, RPLP0, BUD23, SPATS2L, STRBP, BCCIP, KYAT3, PCNP, FTSJ3, NXF1, GOLGB1, SYNE2, ERI3, TCOF1, NOP2, RRS1, GPATCH8, UBAP2, MTERF1, RAVER2, RPF2, HSPA1A, SEC23IP, EIF3J, HSPA1B, RPS14, SRSF12, YWHAB, GSPT2, SPTBN1, ELAVL1, LSM14A, HMGB2, FARSA, STX18, QKI, PDCD6IP, EIF4ENIF1, SRSF8, CHD2, RPL30, FAM120C, VIL1, H4C2, RBM5, ZNF598, ACAT1, G3BP1, SECISBP2L, MYO5A, MYH14, CDK13, PDAP1, PRRC2B, DCLRE1C, RBFOX2, CCDC9B, RBM47, ZC3H7B, SRP54, SERPINH1, C1orf35, PTPN12, NUP42, FNDC3A, UBE2N, TARS1, RTF1, LGALS3, NOL12, RPN1, ISG20L2, TRIP6, HDLBP, PUS1, NELFE, RPS21, SLIRP, EWSR1, TUT7, TIAL1, EXOSC2, RBM20, MEX3B, RNPS1, HMGN2, RPS9, GANAB, STIP1, HSPA5, MRPL43, EEF2, ST13, RRP15, EIF4H, RAMAC, YBX3, UBE2L3, DNAJC2, LMF2, UBQLN1, HUWE1, CDC40, RPS15, MRPL40, KRI1, RPP30, HNRNPD, CPSF7, PTBP1, CORO1A, CTNND1, MAP2, EIF4E, P2RX7, RPL26, ALDH18A1, EEF1A1, CALR, ABT1, MRPS5, SAFB, MFAP1, RBMXL1, ALDH7A1, TCEA1, GEMIN5, ZNF346, EIF4G2, NMT1, VIRMA, ZNF638, PURB, FSCN1, CNBP, DDX54, EIF4A1, CEBPZ, TRAP1, CPLX2, DDX49, DST, RBM39, UTP25, MRPL37, PSPC1, SRSF9, NSA2, RPL19, DNM1, GTPBP10, PURA, OASL, MBNL1, SEC61B, EIF4A2, SARNP, PARK7, ZCCHC9, PPID, MACF1, H4C1, MRPL54, FASTKD1, SAP18, RBPMS, ENSA, PRPF8, MRPL11, EIF3L, LRP1, PARN, SF3A2, SNIP1, EBNA1BP2, GDI2, BZW2, ATXN2, FSAF1, ZYX, GPATCH4, GRWD1, RPL29, RIMS1, RPS16, CNOT1, RPL7A, LMNA, MAPT, SBDS, FLNB, FAM133B, REXO4, TRMT2A, WDR75, RNF10, RBM23, CDV3, ADK, PELP1, CXXC5, UBE2I, SEC31A, DUSP9, MRPL57, RPUSD4, EXOSC10, DDX19A, UPF1, CPEB2, TRMT10C, SAMSN1, LIN28B, NOP14, GTPBP4, EIF5A, NDUFV3, CACTIN, NLRP11, TNRC6A, BST2, YARS1, BRD2, CCDC43, AKAP17A, RPS27L, RPL10, SPOUT1, NUDT16L1, SNRPF, GMPR2, TMA16, MRPL20, SLC16A3, MRPS26, DIAPH1, PKM, MGST1, UTP23, FASTKD4, RBM6, AKAP8, UBE2M, AFDN, AHCYL2, CD44, CCDC47, RPL22, METTL16, H4C5, NOC4L, POLDIP3, RPL21, MRPS15, PATZ1, LYAR, RPS23, SUGP2, C19orf47, NCOA5, DDX31, GSPT1, RPS3, TRMT1L, ANXA7, MRPL3, G3BP2, KPNA2, LSM2, BCLAF1, LSM3, PES1, AGO2, HMGN5, EMG1, DHX15, DIMT1, TASOR, ELOA, PTPN1, TOP2A, GTF2E2, DDX39A, USP36, RBM12, XRN1, HOXB6, BMS1, DDX6, RTRAF, MRPS31, HNRNPA1, SUPV3L1, EIF4B, LRPPRC, DBR1, CDK11B, ATP2A2, NUSAP1, TOP1, NAP1L1, AIMP1, NOL11, MRPL44, GNL2, PABPC1L, SNRPD1, STAU2, TARDBP, PATL1, RPS18, GNE, C11orf68, ZC3H7A, HNRNPR, RC3H1, RPLP2, RBMX2, RPL36A, RRP36, MRM3, HSPD1, PDLIM5, HNRNPH2, TNRC6B, HNRNPA0, RP9, RBM14-RBM4, ANKRD17, CNN2, SRSF4, C12orf43, H1-0, NGRN, RALYL, ZNF622, PDS5A, SUB1, RPS2, H4C6, PRKDC, PCBP4, DDX43, ZFC3H1, PHF5A, SREK1, TECR, CSNK1E, SF3A1, CADM1, USP42, PUM2, NOL8, HSP90AA1, SPAG9, MRPL4, RPS15A, IDH1, CHERP, KRR1, SSR1, EXOSC9, ROCK2, MRPS35, PRRC2C, SART1, MRPL45, RBM8A, SLBP, CARHSP1, SRBD1, TRNAU1AP, NCBP1, UTP11, TUT4, PSMC1, DDX55, TMA7, DHCR7, DUT, EIF1B, DCN, PRPF6, DYNC1I2, ERH, ANXA2, CNDP2, MARF1, RSRC2, RPGR, EIF1, ELAC2, ALKBH5, APEH, RPL28, HELZ2, IPO4, SUPT16H, DHX29, PTCD1, MKRN1, CAVIN1, SUPT6H, ZC3H11A, HNRNPUL2, RWDD4, NAP1L4, MTREX, SPTBN5, RBM28, SNW1, ANP32B, SRRM2, THRAP3, ANKHD1, NOP16, TRA2B, RPS11, PABPC4, RPS28, MRPL39, HNRNPU, HSPA9, POLR1G, YTHDC2, DZIP3, BLTP2, CANX, MKI67, CSTF2, GNL3, FMR1, RPL3, ANK3, MRPS21, TPX2, GPR161, LARP4B, POP7, MRTO4, RPS7, MRPL21, SNRNP40, MRPS18C, EIF4G3, EIF3B, RPL5, RBM25, ERAL1, MRPS12, SRP72, NBPF10, MRPS18A, LSM14B, PNPT1, RPRD2, MRPL24, SCG3, KHDRBS1, RPS12, MARK2, DARS2, WDR36, SUCO, RPL6, CHTOP, ILF3, NVL, ARCN1, PPIB, DNAJC21, SEC61A1, TNPO1, ACO2, CTNNA1, CSTF1, KPNB1, FKBP4, PLEC, CHD3, MAT2A, SRRM1, TRMT1, CLK3, AKAP8L, IPO5, RPL27, FKBP3, CCDC137, CCT2, SUMO1, NSFL1C, NOP9, HSD17B10, PDIA2, CCT4, IGF2BP2, MRPL32, EIF5B, NOC3L, LARP7, PTBP3, PAICS, DNAJA1, FXR1, RPF1, EIF4E2, PURG, AFF4, SEC62, ZC3H15, RCC1L, DHX38, HIBADH, RPL12, TEFM, REPIN1, DHX34, CNOT4, DCTN2, NPM1, MKRN2, OLA1, DEK, MEX3C, HNRNPF, HNRNPA2B1, SMG1, ZC3H13, PRDX3, RAVER1, GSTP1, SF3B1, PRKRA, RPL7L1, UTP3, ZC3H18, METAP2, COA6, SART3, TLN1, NHP2, H4C13, RBM3, MTHFD1, DAZAP1, LARP4, MCAT, TIA1, PTMA, TDRD3, PTCD3, LGALS1, UBE2O, U2SURP, RPS20, LSM6, SLC25A48, DBT, PAWR, DDX24, PCSK9, PA2G4, HTATSF1, SRP19, GOLGA4, SEC63, BYSL, ARHGEF2, SMC1A, NARS1, PPIG, DYNC1LI1, LUC7L, GNL3L, API5, RPL31, SND1, UTP15, ZCCHC3, CSRP1, TPR, SNRNP200, TSFM, NKAP, CPEB4, NOL7, SHFL, KNOP1, XPO5, RALY, GRSF1, MRPL1, HMGA1, BZW1, FKBP2, TCERG1, NUCLEOLIN, SSBP1, SF3B2, FAM120A, FAU, C2orf15, FN1, MMAA, KDM5A, PDIA3, PNO1, PCDHGA9, RBM10, POLR2B, RBM15, CCDC59, CFAP20, SSRP1, H1-5, FBL, C14orf93, SUGP1, MRPL19, MDC1, AHNAK, LSM4, R3HDM1, DMGDH, LRRC47, MTHFSD, HNRNPH1, HDGF, CRKL, CNOT12, EIF3G, NDRG1, GLRX3, DDX60L, MRPS24, XRN2, LRRC59, NKRF, SMNDC1, ADD1, HSPB1, RPS13, PRKAR2A, TES, DDX56, SPEN, MAK16, KIF1C, PC, RRP9, NAF1, SF3B6, POLR2A, ADARB1, YTHDF1, APEX1, FASTKD2, RPL24, LLPH, STK10, TCP1, ACAA2, TENT4B, RTN4, RPS19BP1, CKAP4, FYTTD1, SCAMP3, PRPF31, NAA15, ILF2, EIF2D, PAIP1, UTP14A, TAF15, ERP29, TMPO, USO1, ZNF579, ADARB2, FRG1, DDX52, RRP1B, HADH, MYBBP1A, AKAP1, WDR43, XRCC6, SORBS2, LBR, TAGLN, ZNF207, RPL23, RARS2, ZFP36, METTL8, JUN, SRSF2, ZNF106, A1CF, WDR33, LIN7C, RPL15, PWP2, MTPAP, CYCS, SYF2, SRSF1, SNRPG, MAZ, CAST, MRPL9, NME1, NIP7, CAT, HNRNPK, MDH1, RBM27, SFPQ, SCAF8, MTIF2, TBCA, CSTF2T, CLNS1A, POU5F1, MRPL13, UBA1, EXOSC6, DBNL, SRSF11, TBL3, MYO18A, TRIM71, EIF5, BOP1, EEF1G, STRAP, EPB41, MRPS9, MRPL16, WDR6, H1-4, MRPL34, RPUSD3, CAPRIN1, MRPS23, ELAVL3, AFP, PSMA4, ABCF1, H4C15, MAP3K20, DDX41, DLAT, HNRNPCL1, MEX3D, TRUB1, SAFB2, PUM1, PTCD2, WDR46, USP10, R3HDM2, EDF1, HMGB3, SON, PTDSS1, HELZ, MPHOSPH10, DAP3, RBM12B, DDX27, FKBP1A, EBP, KHDRBS3, UCHL5, FBRSL1, NOLC1, PCBP2, MRPL2, CGN, U2AF1, RPL17, NAT10, DHX36, ZCRB1, RPS6, SDAD1, FNDC3B, EZR, RRBP1, TRA2A, ALDOC, DNTTIP2, ISY1, ZC3HAV1, LSM1, SF3B4, PCBP1, TXNDC5, PCBP3, NCBP3, PABPN1, NONO, ZC3H10, DHX9, IGF2BP3, TRUB2, BASP1, URB2, SRSF10, DDX10, EIF4G1, CNOT9, CHGA, MRPS10, H1-3, TAGLN2, LAS1L, RPS5, FXR2, ARHGEF1, EIF3D, MCRIP2, RBM45, OTUD4, MRPS28, LIMA1, IDH2, RRP8, HNRNPC, KRT18, DDX51, TKT, GTPBP1, PPP1R10, EPS8L3, DROSHA, SRRT, DLD, DDX42, SNTB2, ZCCHC7, CSTF3, CPSF4, MSI2, LARP1, ACIN1, RC3H2, HNRNPH3, CACYBP, TMSB4X, MACROH2A1, MAPRE1, LARP1B, MRPL15, WDR3, FDPS, CNN1, APOB, ARPC1B, RRP1, SPATS2, DHX33, SRP68, TMEM263, CCDC9, ASCC3, ELOF1, NCBP2, ATP1A1, PRRC2A, PMS1, RPS8, TSNAX, EIF3C, RBM33, RBMX, APOBEC3C, RPS3A, SNRNP70, ABCE1, HSPE1, PNN, DYNC2H1, PHGDH, DNAJC1, MOV10, UPF3B, YTHDF3, DDX18, ATXN2L, FUS, TUFM, TFRC, ATP5F1A, PLA2G1B, CELF1, PEBP1, HSP90B1, BRIX1, PRPF40A, HLA-A, PSMB1, IFIT5, NFX1, RBBP5, PCDH20, GRB2, PHF6, MRPL27, RSL24D1, COL14A1, PSMD4, IMMT, ZFP36L2, VIM, SNRPB, TRMT6, SNRPD2, YAP1, DDX17, TENT5A, PTRH1, RANBP2, SNRPA1, RPP25L, SUCLG1, ZCCHC8, CFL1, MTDH, RBM4B, CCDC124, FBN1, NSUN2, H4C8, RPS27A, AARS1, RBM22, TSLIG3B, STAU1, POLRMT, ZCCHC17, PUM3, DDX28, YWHAG, ALDOA, NOL6, CISD1, SRPK2, RPL13, GP2, RPL37, ZRANB2, IGF2BP1, TCF20, MSN, TFAM, EIF3H, H1-2, BAZ1B, FADS2, SRSF3, SLC25A11, ETF1, RBM42, PSMC2, MRPL51, DHX8, CPSF6, HNRNPLL, LUC7L2, HNRNPL, PRPF38A, FUBP3, YARS2, GCN1, RBMS3, RPSA, AQR, MRPL42, EIF1AX, RBM34, HDAC2, CDKN2A, NUCKS1, COPG1, ACTN4, RPS4X, ZNFX1, EDC4, RRP12, ASS1, YWHAE, SARS2, SF3A3, MECP2, ZMAT3, NAA50, RPS24, PRDX1, SLTM, ADAR, PNISR, NIFK, GRN, SELENOH, HARS2, IREB2, ADD3, PPRC1, PRR3, RPL32, DNAJB12, IFIT2, UTP4, RBM24, PUS7, TXN, RPL36, RPL7, PRP4K, HMGB1, CCT3, CCAR1, DARS1, ZFR, TRMT10A, CSTB, GIGYF2, MDH2, TPD52L2, NOC2L, RBMS1, YWHAZ, AGO1, GAR1, RPS17, DSP, RPL13A, NKTR, MAGOHB, SRP14, SRFBP1, H1-10, HADHB, PAFAH1B3, NOM1, ALYREF, HEATR1, SERBP1, LUC7L3, DUSP11, HNRNPAB, RPS25, URB1, RPL18, MAP1B, HNRNPM, PDIA4, ZC3H4, BTF3, ZC3H14, RPP25, CEP43, CALD1, CRNKL1, MYH9, CPNE3, LDHB, FASN, AATF, FARSB, DDX1, SLC3A2, CLASP2, GAS2, PPAN, DCD, FLYWCH2, POP1, MBNL3, SNRPA, CTTN, STX7, CPEB3, DDX47, EIF2S1, EIF3A, MRPL14, NDUFS6, RADX, MRPS11, PPIF, PPHLN1, CFAP65, SRSF5, F11R, SRPRB, TRIM28, UBFD1, PHF10, NMD3, MBNL2, SNRPD3, YTHDF2, RPL4, HSPA8, PFN1, CIRBP, PIN4, SSB, MRPS7, PARP1, PKN2, TWF2, CS, FLNA, FEN1, RDX, SORBS1, CLTC, RPL11, PUF60, NSRP1, DYNC1H1, RPL35, TSLIG3A, HEATR6, MRPL28, ZFP36L1, YBX1, EIF3I, RAN, HABP4, PEG10, MATR3, MRPS30, DDX3X, STXBP1, S100A4, DKC1, TACO1, RTCB, SCAF4, TFB1M, GGCT, SCAF11, BAG4, DRC9, KHSRP, BICC1, ANP32A, PRPF38B, NOVA1, C4BPA, DDX50, VCP, KCTD12, MSI1, RPUSD2, DUS3L, NOA1, CISD2, EIF4A3, EPPK1, MYEF2, PGRMC1, DIDO1, MTRF1, PYM1, FCF1, ARL6IP4, UBC, H4C4, CDC5L, SECISBP2, RPL8, SPTAN1, YBX2, RPL38, ATP5F1B, H4C12, PDCD11, RPL37A, WBP11, ZNF326, SAMD4B, RPS27, NPM3, EPB41L2, CASC3, RTCA, DDX5, NOL10, MRPL10, NSF, PSIP1, SUMO2, MRPL22, RIDA, LSM8, IMP3, RPL17-C18orf32, RBM14, SRPRA, MTCL1, NGDN, MEX3A, CHLSN, DDX21, SNRPC, LEPR, DHX16, HLTF, MKRN3, CHCHD3, DBI, SAMD4A, PTBP2, HNRNPA1L2, SNTB1, NOSIP, SRSF7, P4HB, FUBP1, CSDE1, APOBEC3B, RPL27A, PABPC4L, CAND1, NSUN5, AGO3, ZNF768, DDX39B, GOT2, LASP1, RPL14, RCC2, RSL1D1, CDC42EP4, EIF3E, RPL35A, CELF2, SURF6, RPS19, TSR1, NDRG4, HERC5
Column: Table1.XLSX-S1-Supplementary_Table_1_Gene_sets_analyzed_in_this_study
Caption: Click here for additional data file

Genes (2360): ERBB3, CNTN4, MLF1, EIF2S2, NFKBIA, EMG1, CACNA1D, OR6A2, PLCH2, BCL2L12, CHST11, ADAM22, TTLL9, LRTM3, KALRN, MUC4, POU5F1, RFTN1, RSPH14, GPRIN1, TFPT, CBARP, ATAD2, UGT2A3, PPARG, DYRK1A, CPAP, TLR9, CCDC102B, KRT222, DLEC1, YTHDF2, ZNF668, PIK3C2G, KCNN3, CATSPERT, ITPKB, TCF12, AREG, ITGAE, KLK2, IRF2, KIF27, TEX14, P2RY8, LRRTM4, RMI2, CRTC3, IDH1, TAF15, PAX5, HERPUD1, BTN3A2, LEF1, RPL10, RASA1, ZRSR2, MSH2, NCOR1, LBP, EZH1, NEB, HUWE1, TBL1XR1, MSN, NPAP1, PIK3R5, GLI1, TFRC, EPHA4, AADACL4, PFKP, ITIH1, VANGL1, GMPS, IMP4, NEFH, MAML1, HTRA1, KMT2E, CYSLTR2, WAC, GNAS, ADNP, USP16, COL4A2, TRPM1, NRK, RGS7, SLC2A13, LZTR1, ACAN, BCL2L11, NUMA1, CSNK2A1, PAX3, CFAP45, FIP1L1, SNX29, NTN4, MED23, CHD8, BRCA1, GLYR1, VILL, TMEM243, ECT2L, TOP1, CYP2A7, HDAC2, ABL2, BNC2, MDC1, ULK2, BRD7, ACSM1, LEMD2, ZBTB7A, PXDN, TYRP1, RAP1GDS1, CBLB, U2AF2, TEP1, IGF2R, RHOA, TUBGCP6, BCL2, ZNF823, FOLH1, TFEB, CREB3L2, TBP, PPFIBP1, LYL1, VEZF1, ERC1, TENT5C, FBLN2, ITGAV, H3C2, WDFY3, PLEC, SLC38A8, ZNF595, SELP, TBX22, RIMBP2, OR9A2, BTG1, SRSF2, LDB1, DNAJB1, HOXA10, PATJ, MYO18B, PLA2R1, NEBL, BMPR1A, AFDN, ADAMTS3, LRP1, CD70, WRN, RAG2, USH2A, FANCD2, B4GALT3, NXF1, MLXIPL, LMX1A, SLC5A3, IRF8, CFAP47, TP53INP1, FGFR2, UACA, CD83, BUB1B, SNX31, ROBO2, CDK12, LYN, EXOC2, SHPRH, ATR, ALOX12, PRKCI, TBC1D12, PDCD1LG2, RBM39, SEMA3C, RFWD3, ZNF384, PRB2, EPHA2, ATP10B, PTPN14, SDK1, PLXND1, PRKCZ, NRG2, IRX6, OTUD7A, CSF1R, GNA12, PHF3, MAF, PIK3C2A, YEATS4, XPC, MLH3, MAGEA1, TLX3, MSH6, SLC15A2, FLT4, DDX41, MAS1L, SORCS1, PRKCQ, NDUFB9, PAG1, IRF5, PNRC1, IL1A, EVPL, BAZ2A, NBPF1, USP8, U2AF1, IFIT3, RPS2, TRAF6, CNOT1, TAF11, LCP1, ATF7IP, GPATCH4, VN1R4, AXIN1, ADH1B, MRTFA, NLN, C2CD3, PDGFC, HOXC13, SERHL2, RREB1, LRRIQ3, PASK, CDH11, PHOX2B, ABCB5, ZRANB3, CDYL, PRDM9, PTPRC, ODAM, SCN5A, MAFA, BHMT2, NIPBL, ARSD, RTL9, TCF3, BRPF3, H4C5, ARHGEF10, SYNCRIP, HNF1A, FANCF, CDH19, LARP4B, DNAH2, TPR, GORASP1, PWWP2A, DGKA, USP29, FRMD7, ARNT2, GNA11, HYDIN, EYS, SMC2, ACKR3, IGLL5, RAB42, DHX9, HRAS, RASGEF1A, OCRL, OR11L1, ASXL1, CARF, UBR3, FEN1, CDH12, CNTNAP1, ANK3, TRIM24, BIRC3, EIF2AK4, RASGRP2, MYO5A, NIN, MLLT11, CHD6, GRIK3, PARD3, SKI, CDX4, MAML3, ITLN1, FOXB2, RNF20, CREBBP, PHC2, CSMD3, ATXN3L, E2F3, GPAM, TM9SF1, SPART, GRIA2, WDR75, STIL, CHST10, CDC50A, CDH9, CTNNA1, CHD5, CIMIP2A, SLC16A4, TGM1, GABRB2, MTUS2, ASTN2, MET, KNSTRN, PASD1, PIK3CA, IDH2, SRC, CABLES1, PPP1R15A, WNK2, OR5T1, RSPO3, NOTCH1, AURKA, MKI67, CLTC, DCHS1, MEP1A, CCDC81, MAMSTR, KIT, CRLF2, SHTN1, DRD3, PAFAH1B2, GAL3ST1, MCL1, PPP6R2, SCN10A, NACA, TCF7, SMG7, H2BC9, RBPJ, PKHD1, KDM2B, ST6GALNAC3, COL3A1, XPO1, PHIP, INPP4A, MYL12A, ZNF804B, OR10AG1, DNMT3A, OR8K1, NUP133, CRACD, TMSB4X, MYO1B, SUZ12, CCNC, SRGAP3, CDC73, HYCC2, SIGLEC8, CARD11, CASP9, GOLGA6L6, OR2L13, NEK2, ADGRL3, LRRC7, CIROZ, NCAPG2, ADAM29, CCNE1, CARD10, FEV, ATRX, SACS, CCNI, SIN3B, PCDH9, TM4SF18, IL33R, OR4K1, POLR1G, TNFRSF10A, TET2, FAM47C, CCT6B, HLA-A, PDSS2, CDKN2A, MAP3K21, PAK5, CDHR3, BIRC6, PTPRT, GRM8, FCGR2B, NONO, ASL, KLHL6, FOXE1, S1PR1, CASP8, RSBN1L, CTIF, STRN, CD209, CNTRL, STK11IP, TLE4, GLRA3, SALL1, PCDH18, WNT5B, USP7, GRIN2D, ACTL7B, NRXN3, MAPKAPK5, ETS1, AKAP6, KBTBD11, ZNF804A, OR4C15, NFE2L2, FLNA, PAIP1, NCF2, CDH1, TNC, TMEM216, SLC7A13, TCHH, NLRP3, COL6A6, FGF19, CCR4, NR4A2, FANK1, DTNA, PCM1, PDIA4, ALPK2, ABCC9, NSMAF, LIMCH1, KRTAP20-2, FOXA1, PLXNA3, RNF43, BRIP1, UBR1, ARPC1B, KMT2A, AFM, PAX7, OR10G9, PKD1L2, BRPF1, ZNF608, ECT2, REV3L, HVCN1, DOCK4, IFI27, MED13, PTPRU, NRG3, ZIC1, ZNF28, CDC25C, FAM171A1, MAGEC1, DRC9, CSH1, IWS1, PARP4, HNF4A, GPAT4, BAZ1A, CFAP74, KDM1B, ALK, RICTOR, EDNRB, OR4A16, CUL7, F8, FGFR4, FOXO4, MRAS, ANK2, LAMA2, FAAH2, NCOA2, ZFP91, DYNC1I1, HOOK3, ZFHX3, CCNL1, FOXK1, RANBP9, LAMC1, KDM5C, TRAK1, XPO4, PACSIN1, EIF4A1, EPAS1, ZMIZ1, CARD6, CNKSR1, DDX10, LMCD1, FUBP1, FMN2, ZNF429, RALGDS, CYP2C9, PCSK6, BRINP3, CDX2, STAT3, RAB40A, BOC, CD200, SOCS1, PDHB, MTOR, LCTL, PDE6G, ROS1, ITCH, RANBP2, PPP1R3A, CNBP, DDX55, SPTAN1, KEAP1, STAT5B, IPO5, H1-5, RBM27, MDM4, AKAP9, EED, NBL1, SLITRK6, PNPLA7, MCMBP, URB2, DUSP9, GNB1, ANO4, PMS2, MPO, RASSF8, NF2, MACC1, SIRPA, NAV1, SNX19, TP53BP1, EPHB1, AFF3, THBS1, STX2, DNMT1, CDH2, DLG3, DDB2, IL4R, POF1B, CDON, C6orf118, EPYC, H1-3, TIMM17A, WDR45, SLC7A6OS, PLCG2, UNC5D, SERPINA12, TPO, H2AC11, HEY1, PERM1, PCDHB6, ACTB, OR10A7, OR10R2, UBA2, CYFIP1, CUL1, RRAS, BCL11A, TRPV6, METTL3, FSCB, SYNE1, KPNB1, C3orf70, AFF2, CTNND2, PMS1, CEP43, COXFA4L3, PDCD6, TCP11L2, FTCD, SLC6A3, TMEM147, POLE, TRRAP, ATXN1, ADGRB3, BTK, AHI1, GXYLT1, PNN, FGFR1, MAP3K9, USP44, BCL10, MAP2K4, SAGE1, NOTCH3, TRIP12, PIK3IP1, DYSF, CHD1, CCR7, PPARD, DCTD, ADGRG4, USP6, ZFX, UNCX, SOX2, SAMD9L, BRCA2, DPYD, NIPA2, MECOM, BRSK1, TCEA1, NDUFV2, GPR32, SPN, DUSP2, RPGR, CXCR4, KCNU1, KANSL1, CDKN2C, PRUNE2, ETV5, KLF6, CYP7B1, CSMD1, CCNQ, MDM2, SYNE2, PRCC, BICRA, MXRA5, EWSR1, ZAN, ARAF, ATIC, ARHGAP28, STAT6, FH, TMEM201, MUC1, ARMH3, KRT13, KMT2B, NHERF1, PCBP1, UBE2D1, SIX1, DUSP16, GLT8D2, DNAH7, MAPK8IP1, RABEP1, OXA1L, LRRTM1, FSTL3, ESPL1, CTNNB1, BCL6, FRMPD4, KCNB2, MPEG1, CDC42BPG, ZNF362, ANK1, ATP2B3, CCDC28A, ADGRL1, SDHA, ASXL2, FLG, MUC16, TLR4, TTN, DMXL1, LEPROTL1, EPHA3, TRIM33, EZH2, ZNF750, IL18RAP, GATA2, ZZEF1, WDR24, CARNS1, AKR1B10, WDTC1, RHBG, CIBAR2, HIP1, ARIH1, DUXA, GPHN, ASPSCR1, SETD2, IRF7, CUL9, LDLRAD1, RASAL1, ADCK1, MYO9A, SF3B1, RNF103, BLM, MAP3K4, CHMP2B, HORMAD1, CEBPA, CLCN4, GRIA3, KIF1B, TBC1D3B, CD1D, CCDC63, ZWILCH, PCDH17, HOXA13, SLC34A2, NETO2, RIT1, BCORL1, MIER3, SLC15A1, MYOD1, SYK, UBA6, PCLO, ZNF483, EI24, NADK, NR3C2, PKP4, DGCR8, KLHDC4, NPM1, TLR6, LATS2, LSM14A, ADAMTSL3, MAP2K7, CSNK2B, EIF4A2, TNFAIP3, CELF4, ISX, ZIC4, KTN1, BCL9, SLC45A3, CD274, ZNF572, TSC22D1, SCUBE3, TLL1, HHAT, PML, TPX2, ATG13, PRKAR1A, DICER1, NR4A3, ARNT, NLRP5, HOXA7, FAT1, CDKN1A, H2AC20, PICALM, ING1, FANCE, TACC1, DST, RELA, BCL3, ASPM, MAPK7, KAT6B, OR52E8, MKRN3, TEC, CHGA, AFMID, ARHGEF10L, USP13, TP73, MRPL18, MALT1, CHD9, MAML2, AGTR2, XPNPEP2, FZD3, LUM, NKX3-1, MAP3K1, TENT5D, ACTG1, PCSK5, SMC1B, PRRX1, H2BC11, PLSCR4, SPHKAP, MGMT, ITGA4, LEMD3, KCNJ5, ADGRA1, IL2, CSF3R, HELZ2, ZMYND10, PAK3, MYBL1, H3C10, DIS3, SLITRK5, HLA-B, MRPS21, TCF7L2, NR1H4, CACNA1A, CAMTA1, MGAM, CX3CR1, NUDT11, RHOB, TAB3, VWF, TRHDE, NTHL1, TBX3, SPTBN2, LRP1B, OTOGL, COL5A1, ACSL3, MED1, ERCC2, VWA7, OR2A2, LMO2, HERC2, SIX2, OOSP2, VHL, ARID5B, KIF2B, VARS2, RFC1, MAST3, ABL1, HTR3C, RCAN2, PDGFRB, ADAM10, CDK14, DIP2C, JUN, H3-3B, DTHD1, FOXR1, KREMEN1, PROSER1, TMEM132B, TDRD1, CREB3L3, COL1A1, HIF1A, GABRA1, DROSHA, SSX1, LTA4H, MAP3K12, TP53, SETD1B, FMNL3, KRTAP5-5, H3-3A, TRPM2, KIF16B, UCHL5, PRKACA, CDC27, H1-2, FES, MYOCD, VMA12, C1QL2, MLLT6, ZNF227, HDAC9, CCND2, SLC4A5, SERPINB13, SLC38A3, SF1, ITPR3, OR51I2, HNRNPA2B1, FBXW7, CDH10, MRPS31, PTK2, NID1, TNFSF8, SDHD, PIK3R6, TDRD10, FAM111B, MARK2, RIOK2, KDM2A, TNF, CTNNA3, WIPF2, OMA1, B2M, ALLC, HSPA1L, OR4K14, SLITRK3, SBDS, RAF1, OR52N1, DMD, BPIFB1, RPTOR, SPOP, C3, VXN, CDHR2, SYT4, IKZF3, FBN2, CUL4B, AKT1, H2BC12, ZNF844, ARID3B, H4C9, OR5L1, DGKI, RNF213, POU2AF1, PLCG1, RGL1, CCT8L2, TAF1, DLL1, CMTR2, CDH24, SEMA5B, TP53BP2, DDX6, FAM117A, CUL3, DCAF1, NLRP1, EXPH5, FANCM, BABAM1, BANF2, IPO7, IKZF1, COL5A3, PFAS, GALNT13, PIGT, SPATA18, TMPRSS11A, MAGEC2, RIPK1, PI4KA, HERC1, SALL3, FGF5, ELK4, DCAF4L2, TLR5, CDC42BPB, MYH9, COL12A1, RECQL4, PLCD1, OR2D2, ADCY8, FANCA, FAM171B, SLCO1B1, H3C8, H1-4, RASSF6, LETM1, RHOH, PHLDA1, TGIF1, NUTM2A, ERBB2, CDH23, FLI1, ADD3, CPNE1, LPAR4, STAG2, CRB1, EPHA6, ITPRID1, PATZ1, PRKAB2, RUNX1T1, MNAT1, ZNF765, PRF1, CDH17, TPM3, SLC1A3, MAGEA6, KCNAB1, MGA, EVC2, NLRC5, PEAR1, MCHR2, OR2A42, TSHZ2, TENT4B, NOTCH4, CCDC61, CYP2E1, BCOR, AZIN1, FBXO28, CD28, PPIAL4G, ANPEP, NSD1, ABCB1, GUSB, DLK1, DHX30, MYOM3, NOXA1, IRAG1, PDGFRA, CLIP1, ELAVL2, PTMA, XBP1, HAVCR1, LIFR, H4C2, PTPN11, VTI1A, IGF1R, SMG8, ZG16, FGFBP1, OR4C46, PABPC1L, NALCN, WDR12, ALDH2, SMURF2, CTNNA2, MST1, ZNF770, HMGA1, BAZ2B, OR5L2, AKT3, ARHGAP32, PRLR, CNTN5, ELMO1, CALD1, STRADA, CNTNAP2, SLC12A6, SHANK1, TSHR, EPHA1, ACVR2B, FBXO32, OR2T33, IRF4, PRDM16, SLC9C2, HNRNPK, HCN1, CCR5, TRAF2, CEP76, KRTAP4-3, SH3GL1, RARA, TAL1, NRG1, EIF1AX, STYK1, PCDHB1, ARID1B, DCLK1, PLEKHA8, TOX, FOXQ1, SLC4A10, CNOT9, TRIM48, INPPL1, CHD4, IL1B, SEMA5A, EP300, CTCF, SERPING1, SI, KLF5, FAM133A, AMY2B, DOT1L, ENTPD6, OR4C13, DCC, HIVEP1, SSX2, MAPK1, SIRAL1, SYN2, RBBP6, TMCO4, OTOP1, TNFAIP6, ADAMTS20, DBR1, WT1, DOCK2, PIK3R1, PLAG1, CFAP70, EPHB4, HSP90AB1, MALRD1, MUTYH, MAP2K3, FGA, ZBTB16, FSTL5, ZNF479, SEMA3E, SETDB1, LLGL1, ANKRD24, BRCC3, RAD17, POLG, ZSWIM3, CDHR1, ODF4, EXOC8, CBFA2T3, TFAP4, ACO1, CDKN2AIP, ZNF462, ELN, HSPB8, FAM135B, CNBD1, FANCG, SCN9A, ITK, WDR64, ADAMTS9, SRCAP, HOXA11, TLR7, ASXL3, RPS13, PVRIG, CSDE1, CELA1, MNX1, H2AZ2, CYLD, SATB2, ANKRD17, H4C8, WAS, KDR, PCED1B, GTF2I, TSC1, WDR86, PTPDC1, SPRY3, AZGP1, RBMX, RYR2, AXIN2, PARD6B, SMG6, SLC39A12, SORCS2, MCHR1, CHPF2, SLC29A2, ATP8B2, LUZP2, CAMKK2, PPP6C, TAS2R60, GATA1, DLC1, FRMPD2, KAT7, EXT1, KLF2, TRIM23, PDAP1, SPTA1, DEFB115, RNF111, DIAPH1, TBK1, LRRK2, COL9A2, GPR174, WNT2, MICAL2, GLI3, TRIM37, ZNF226, CIC, CCNB2, TET1, ERF, TNFSF10, NFE2L3, TKTL2, MYC, CACNA1E, KHSRP, GRM3, NCOA4, NUTM2B, EIF3E, RUMY4, TNN, TP63, SHROOM3, WHR1, MYH11, PABPC1, SPTBN5, SWAP70, SLURP1, DAZAP1, RBM15, ABCC5, MB21D2, CSPG4, OR2T35, MAGED1, OR4L1, SYNGR2, NSD2, HSF1, KRT15, DDX5, OR2T4, PTPN1, PTPN2, TGFBR3, SKP2, BPTF, PIK3R4, ZFP36L2, CCDC120, NUP214, CEP170, PIK3C2B, ZNF217, EPG5, C6orf136, CEP89, CACNA1C, H4C4, CDKN2B, THBS2, TLE1, ATXN3, DDIT3, RPS27, ABCF2, IMPG2, HMGA2, ABCD1, TENM2, THAP12, USP10, SDHAF2, RYR1, CNTNAP5, CCDC88A, ATP6V1B2, TFAP2D, TMPRSS13, ERG, POLD1, LYRM9, OLIG2, SOX21, TMEM220, SEMG1, CC2D1A, PTCH1, TTLL5, ATF1, CMKLR1, TG, EBF1, CYP4F22, KNL1, SNRPA, EEF2, RPN1, COL22A1, TMPRSS2, TSPEAR, HSPA4, MYH2, ADAM2, RFLNA, MYBL2, TCP11, MEF2C, FOXR2, CASP3, KDM5A, DRD5, CTDNEP1, OR1M1, CD58, MTMR8, AJAP1, MST1R, AMER1, GDF5, MYCN, ZMYM3, MUC17, MTCP1, CTSS, SLC26A3, PDZRN3, KCNA6, CYP2C8, LRRC55, MYH4, HDAC7, PPM1J, NRXN1, RBMXL3, CAP2, GPR183, LRRC17, PIK3CD, NUDT14, DPP6, JAZF1, CDK4, CCDC178, NSD3, ELF4, PHF6, SYT10, MYCL, LTBP4, NFKBIE, UNC13C, A1CF, ACVR1B, ZNF471, NEDD4, CRTAM, NDRG1, TEX15, CREBZF, KLF4, VAV1, TCL1A, CPQ, RELB, LRRIQ1, TBC1D32, ABCA10, SPMIP4, NPNT, SDK2, KIAA1549, N4BP1, BRAF, MYH7, RXRA, LRRC37A3, GIGYF2, ATP5F1B, PBRM1, RP1L1, JAK1, USP28, TRPS1, NRIP1, MSH3, ZMYM2, FYN, RNF168, PAX2, CLTCL1, TFDP1, CCND3, FGF2, BAP1, STK31, ELL, HECW1, WIF1, SOX5, TRERF1, PIK3R2, RIMS2, FPR1, H2AC16, KCNA4, PRDM1, ACSM2A, KRTAP13-3, CNGA4, AKAP11, PEG3, REL, SND1, EDC4, CHEK2, DTX4, HEPACAM2, FZD1, ATP2A2, VPS13B, DDX60L, G6PC1, TRPA1, PRG4, SDC4, HOXD11, H2BC17, SMC1A, NUAK1, FLYWCH1, NDC80, EYA4, PRB4, SNRK, ETV1, ADAM7, P4HTM, SS18L1, SYNE3, SGK1, TRIOBP, ZDBF2, EPS15, SIRT4, PPP2R5A, GABRG1, NGEF, SMAD2, IFT140, RHEB, OVCH1, ZNF469, GNAI2, RELN, SRSF3, FOXK2, SRPX, AHCTF1, ZDHHC4, TRIP11, LILRB1, GOPC, NF1, PRSS1, SEPTIN12, H3C3, ZBTB20, NRXN2, FAM50A, SSH3, ST6GAL2, TLL2, PTN, BARD1, APOBEC3B, PTGFR, AMOTL1, MYT1, SMARCE1, LRRN3, NFATC2, COL7A1, ATG7, MAGI2, FKBP9, KRAS, ETNK1, RANBP6, TET3, TXNDC8, NFKB2, NFIB, TERT, TSPYL2, CRTC1, ADGRD1, CASZ1, CIITA, LRIG1, IRS4, QKI, SSX4, MLLT1, WDCP, MAP2K1, FBXO31, CALCR, POLRMT, SNX25, CABIN1, MEF2D, MUC6, SMG1, SUFU, ANKRD26, CCNB1IP1, ERBB4, DISP2, DOCK8, CHIC2, DNAH11, PTPRB, ZEB1, LAPTM4B, FHOD1, XIRP2, STIM1, CLSTN2, DDX51, LRIG3, H2AC7, FLT3, TNRC6A, COL11A1, PTGFRN, RPS15, GABRA6, ZNF658, KMT2C, PTPN22, NEURL4, SNED1, KDM6A, FCRL4, GML, FXR1, COL1A2, THRAP3, ZBTB5, IL2RG, GRHPR, ACVR2A, MAX, RAC1, RB1, NSMCE2, ANKLE2, CLP1, ADGRL2, ZFHX4, USP9X, PRKX, HOXC11, NCAM2, SEPTIN6, GOLGA5, NCAPD2, FOXO3, MMS22L, SAMHD1, RUFY1, STAG1, FREM2, TSC2, MOV10, CD79A, XPA, ADD2, NOTCH2, CD74, H2BC5, CLASP2, MLLT3, NFAT5, PLCB4, PTPRK, ACD, ST3GAL6, DCAF12L2, DACH1, MSI2, EPHA7, AKT2, AKAP13, TMTC3, SHANK2, CARS1, OFD1, RAG1, SFXN4, CEP152, NCSTN, EPB41L3, CPS1, TRAF3, RAPGEF1, TLX1, ANGPT1, HGF, MYB, CHST1, PDE7B, TAL2, METTL14, PDS5B, NCOR2, CHD7, MGAT3, KMT2D, ZNF831, ALB, BTNL3, SOAT1, VCAN, PREX2, FCER1A, RXFP3, RAD51B, SNX7, CDC42, JAK3, TRPM3, AFF4, ATP10A, PDS5A, RPS6KA3, CDH13, MORC4, BRD3, SMARCA1, RET, PTCHD4, NCAPH2, ARHGAP35, WNK1, SSB, FUS, WWTR1, MEN1, PLCE1, IGF2BP2, KARS1, PNKD, LHFPL6, FCSK, ZNF677, CHCHD7, PTPN13, KMO, ERCC4, SPECC1, ERRFI1, ARID1A, MITF, GSDME, H3-5, DCTN1, RPL5, RAPGEF5, PIK3CG, BCR, DHX58, STAT4, GATA3, G3BP1, GRM1, RIMS1, ESRRG, EIF3A, NRAS, IGFN1, S1PR2, PIK3C3, DNAH3, CD163L1, LMNA, ATM, SFRP4, CNOT3, EPPK1, EPC1, F5, GLIPR2, KIF1A, HPD, DNAH9, MYCBP2, DACH2, SEPTIN5, CACNA2D1, GNA14, RESF1, CALR, HEXA, TTK, TLR2, SMAD3, AGBL2, H1-8, FOXM1, PIK3AP1, IL6ST, GUCY1A2, ABCA13, LMO1, KAT6A, CPEB3, UGT2B10, LASP1, IL36A, FOXP1, GCSAML, ETV6, ARID2, TDG, ARHGAP5, GNA15, RPL22, IRF6, SPRR2B, ELF3, PCDH11X, FNBP1, MOS, EP400, OMD, EIF2AK1, PRKCB, CBLC, PCNX4, SBSN, ALS2CL, SRRT, DUSP7, OR8H2, SDHB, USP25, SPTB, GOT1, RFX6, RGS12, BCL2L10, AFF1, ELF1, POT1, ABCG8, DNM2, KNDC1, CD79B, EML4, PDZD2, LRRK1, HSP90AA1, ZNF331, DAO, H2AC6, PNLIPRP3, HMGB1, DSG1, CSMD2, CSNK1A1, BRD8, TNFRSF17, POLQ, TRAF5, RGPD3, HLF, MEF2B, ELAVL3, TBR1, CLEC19A, BCL7A, ZNF521, ID3, LCK, SH2B3, UNC5C, BABAM2, COL14A1, CELSR3, INTS12, SETBP1, CHPT1, TFG, RNF207, GPC3, SALL4, BTLA, CCKBR, MPL, SLIT2, PPP1R9A, PRKD1, PODNL1, FLCN, MED12L, SOX9, KDSR, CNTN1, CD1B, ZNF620, ETV4, ZNF133, RASGRF2, PRPF40B, ALMS1, TNFRSF14, CCER1, ZEB2, TRIM51, TCERG1, SPANXN2, SIRPB1, INSR, CNTNAP3, FYB2, FOXA2, ARHGAP4, ZNF638, UBE2A, TMEM132D, CCDC102A, BMP5, NMBR, MAP4K3, PDGFB, KIF5B, TAP1, ZNF687, FOXO1, MN1, KHDRBS2, CREB3L4, MMP13, PIEZO2, JAK2, PER1, ITGB7, CCDC6, CFHR2, RAD21, SULT1B1, BAX, GNAT1, IRS1, PTPRO, IKZF2, S100A7, LCE4A, PTPRD, RO60, NMRK2, ZCCHC12, KRTAP12-1, CDH18, ADCY1, AMPH, EGR3, RASGEF1C, FCRL1, MYO1G, NCKIPSD, MSH5, MAP3K13, PPP2R1A, LTK, TRPV5, SAV1, SPAG17, RIT2, FAM131B, MAP3K5, ANKRD12, AHNAK2, HIKESHI, MSR1, EXT2, RBM10, CLIP2, TSHZ3, ACVR1, LOXHD1, CANT1, YWHAE, NKTR, IRAK4, STK11, BCLAF1, STC1, ELOC, CHD3, FAT4, KIF21A, MUC2, ABI3, NR3C1, RUNX1, NEUROG2, VCX3B, ASH1L, POTEC, MAGEC3, POTED, PIM1, MARK3, CIMAP1D, PLXNB2, MLLT10, NUP98, ALKBH6, HRNR, TMTC2, DCLRE1C, GNPTAB, PLXNA2, HK3, FANCC, MYD88, JAKMIP2, APOL2, CENPF, ERBIN, CRNKL1, PRX, OR6K3, KEL, ABI1, MAFB, PRDM2, FHIT, AQP12A, LRP2, CACNA1H, JAG1, TRIM27, MLH1, SIRPB2, PALB2, GPX5, ATP10D, DSC1, MINAR1, NUP210L, HES1, ARRDC5, WASF3, PTPN6, ATP1A1, SLC6A2, SMU1, ZNF99, OBSCN, SOS1, EZR, DIAPH2, AJUBA, INHBA, SMO, PGR, PIK3CB, GPS2, ATP4A, HINFP, DNAH12, ANKRD36, MYOM2, OR2W3, USP5, NUP93, PROKR2, ACE, NKX2-1, CFAP54, NCOA3, SAMM50, ZNF536, SIN3A, SLC17A5, MAP7, KBTBD4, TWNK, HNRNPU, SMARCA4, RRAS2, UTP20, UBB, DNMT3B, SDHC, SPTBN4, DAXX, MROH2B, APLNR, THSD7A, NOP58, NAT10, GPC6, PBX1, UBR5, IRF2BP2, PTK2B, SMARCD1, DSE, ATG2A, TAF1L, GPRIN2, IL21R, DSG4, ZHX2, GRIN2A, EEF1A1, NCAPD3, DDR2, ZC3H12A, NAV3, FLT1, SRSF1, FOXL2, CREB3L1, CNTLN, CACHD1, RTTN, TBX18, SMARCB1, SEPTIN9, HECW2, SLC44A3, AGO4, HSPG2, TPTE2, TPM4, PAX8, USP31, PDCD2L, BRD4, ADAMTS12, SET, IL13RA1, PDYN, SLC1A6, PCDHB8, CDK13, PAN3, CLCN7, APOBEC2, LIMK1, ZBTB7B, IGSF10, TMEM127, ADAMTS17, AKAP8, H2AC17, SMG5, BOK, FSIP1, RADIL, OR10G7, ADRA1A, OSMR, AOX1, KLHL8, VMA21, ESR1, ZNF830, SLC6A11, CLK3, SOX17, BTG2, PCDH15, PSIP1, CD36, C2CD4C, SMC3, ABCA7, LGALS1, SFPQ, TYSND1, TRIO, ZNF497, FBXO11, COX6C, CBL, EPHB6, NTRK1, HLA-DRB1, SCAF4, HECTD1, NBN, DNAAF5, MAP2K2, ZCCHC8, DNAH5, ZFR2, OR2M4, TMEM40, LTBP2, FGFR3, TUBA3C, SON, SS18, ZNF292, EPRS1, STK26, DDX3X, KCTD8, GNAQ, LAMA3, DEK, KDM1A, BCL9L, DNAH1, ZNF180, PROM1, TNFRSF1B, NTRK3, PDXDC1, NUTM1, CUBN, LATS1, DDX25, IL7R, PTPN12, BCL11B, GBE1, COL25A1, PXMP4, ARHGAP26, OR5B17, CLASP1, AR, EDAR, GNA13, COL6A3, CREB1, DENND4B, APOB, PPM1D, RHPN2, ARHGEF12, EGFR, HNF1B, POU2F2, ADAMTS18, UNC80, PTEN, SERPINA1, LPP, ATP2C2, SHKBP1, ADGRV1, ZIC3, PAPLN, CTNND1, MBD1, MTHFR, MACF1, IKBKB, PPP3CA, MED12, HTR1E, ZFP36L1, APC, SMAD4, KRTAP4-5, CNTN6, NCOA1, HOXD13, ERCC3, DCSTAMP, XRN1, COL4A1, CCND1, FAT2, NAB2, WAPL, H3C4, SCAPER, PKHD1L1, CHD2, TMPRSS11D, SLC6A15, NBEA, THSD7B, HOXA9, LRIG2, ADAMTS6, TRIM58, PTK6, ASTN1, PLB1, WWP1, SPEN, TGFBR2, AHNAK, IGF2, FMR1, GRB2, LRFN5, GPC5, SMC4, ZNRF3, LAMA4, NTRK2, TFE3, ACTL6B, TRAF7, ASB15, GAS7, FAS, GPS1, DPY19L3, CEP83, PITPNM2, GLIS2, ACOXL, CDK6, TRO, DSC3, IQGAP2, PORCN, ZNF208, TNR, OR4C6, FAT3, PIERCE2, TGFA, SHQ1, N4BP2, RSPO2, EGR2, SPHK1, PRKCG, PPM1L, TGFBR1, INO80, KIF21B, ACSL6, NT5C2, RBM12, SCN11A, ABLIM2, HMCN1, EPHA5, SSH1, DNAH14, COL2A1, LFNG, DNER, CUX1, CBFB, CDKN1B, TXNIP, KLHL5, PGAP2
Column: Table1.XLSX-S1-Unnamed_1
Caption: Click here for additional data file

Paper: PMC10293682 (part 1 of 4)
